Gene lists read by software from the paper's tables and supplementary files (Rummagene). Names were converted to human gene symbols, whatever the organism studied; row order is not kept.

Genes (45): ADD1 AMOTL2 ARIH2 ARMC5 BMP7 CACNG2 CWH43 DGKQ DHRS7B DHX15 DPY19L2 DSCAML1 EBF3 EDA FAM222A FARP1 FASTKD4 FRMD1 GNB1 HTRA1 ITPR1 KCNIP4 KCNK5 KIF26A KIF5C LRIT1 LRP1 MAGI2 MMP2 MROH8 NRG2 PHLDB2 PPM1H RALYL SGCA SLC25A42 SLC26A9 SNX8 ST3GAL1 ST3GAL3 STK10 TNRC6C UBE3B UGGT2 WDFY4
Column: ECE3-8-2207-s004.xlsx-Table_S4-Gene_name
Caption: scaffold as one to five other SNPs suggesting that they could be linked (Table **S3**)  Click here for additional data file

Paper: PMC5817121
